Paper: PMC13558874
Gene lists read by software from the paper's tables and supplementary files (Rummagene). Names were converted to human gene symbols, whatever the organism studied; row order is not kept.

Column: v1.xml-Table_6-Gene
Genes (5): IL13, IL4, TAC1, IL31, NGF
